Paper: PMC5133082
Gene lists read by software from the paper's tables and supplementary files (Rummagene). Names were converted to human gene symbols, whatever the organism studied; row order is not kept.

Column: nutrients-08-00695.nxml--Immune_Active_Molecule
Caption: detectable levels of IL5 less often in comparison to mothers reporting no antenatal infections (**Table 4**)  Detectability of Th1 and Th2 Cytokines in Colostrum and Human MilkIL2IL4IL5IL10IFNγIL12IL13
Genes (6): IL5, IL2, IL10, IL4, IL13, HGF

Column: nutrients-08-00695.nxml--Unnamed_0
Genes (5): IL2, IL4, IL10, IL5, IL13
